Source: Rummagene, which extracts columns of genes from supplementary tables. Genes are given as human symbols even where the study used another organism, and not in the table's order.

Genes (6): HDAC4, HPX, FUT1, HDAC8, HDAC9, RFX1
Column: 13007_2023_Article_1029.pdf-40-PAR

Paper: PMC10245529
